Paper: PMC12178018
Gene lists read by software from the paper's tables and supplementary files (Rummagene). Names were converted to human gene symbols, whatever the organism studied; row order is not kept.

Column: 12967_2025_Article_6749.nxml-Table_2-Train_characteristic; 12967_2025_Article_6749.nxml-Table_2-Test_characteristic
Genes (10): ANG, APOE, CA9, CXCL8, MMP10, MMP9, SDC1, SERPINA1, SERPINE1, VEGFA
